Gene lists read by software from the paper's tables and supplementary files (Rummagene). Names were converted to human gene symbols, whatever the organism studied; row order is not kept.

Genes (11): SLC7A7, MX1, GSTO2, IFIT1, IFIT2, IFIT5, OASL, SLC7A6, IFIT3, OAS1, MX2
Column: life-14-00405.nxml-Table_6-Items

Paper: PMC10972121
